Paper: PMC8511086
Source: Rummagene, which extracts columns of genes from supplementary tables. Genes are given as human symbols even where the study used another organism, and not in the table's order.

Column: 41419_2021_4220_MOESM2_ESM.xlsx-3031_Par3_FDR_005-Unnamed_0
Caption: Primary data, deposited to Array Express (accession number E-MTAB-7724) are presented in Supplementary Table **V**  Supplementary Table V
Genes (90): TMEM132A TENM4 CDK8 RANGAP1 RNF168 SDSL FZR1 DBNDD1 TSPAN2 PSKH1 TRPV2 SPATA6 HYAL2 APOD KRT80 IGFBP5 KIAA1614 LIF NTSR1 NETO2 CAMKMT FAM50A CAPN2 MORN4 GNAS BRWD1 PAQR3 NRG1 MMP16 APBA1 GPR137B SLC25A32 DMAC1 PIAS2 CCN1 SVIL USB1 PARD3 S100A2 SH3D19 PIK3CD RAPGEF5 PALM2AKAP2 CCM2 HCN2 PNP SMIM13 KATNB1 AJUBA SLC1A1 IGFBP3 SLC25A10 CCDC71L STAC MTMR14 COL19A1 BMP4 AOX1 PTPRF PAGR1 IL32 COX6A1 THSD4 TMED10 SUZ12 PROX1 H2AX SRSF2 ARHGAP6 FZD8 SLC25A24 COL4A1 CCND2 EPB41L3 FOSL2 POLE4 LAYN TMEM132B NGFR BHLHE41 ATP5MF GAP43 TENM2 FLRT2 AMOTL2 ABCC3 SDHAF4 SMAD1 SLC4A7 PLXNA4

Column: 41419_2021_4220_MOESM2_ESM.xlsx-3034_Par3_FDR_005-Unnamed_0
Caption: Primary data, deposited to Array Express (accession number E-MTAB-7724) are presented in Supplementary Table **V**  Supplementary Table V
Genes (27): IL1B ISG15 ATP5MF COX17 CMPK2 SLC25A24 PPIF IFI6 MTMR14 OAS2 IFIT1 PHLDA2 COX6A1 CDK8 TMED10 HIPK2 BRWD1 SLC25A32 C7orf57 MX2 KIAA1549 NPTX1 MFAP3 PARD3 RSAD2 IFITM10 IFI27

Column: 41419_2021_4220_MOESM2_ESM.xlsx-common_genes-9_common_elements_in_3031-EdgeR_and_3034-EdgeR
Caption: Primary data, deposited to Array Express (accession number E-MTAB-7724) are presented in Supplementary Table **V**  Supplementary Table V
Genes (9): SLC25A32 CDK8 TMED10 BRWD1 PARD3 ATP5MF MTMR14 COX6A1 SLC25A24
